Paper: PMC8671548 (part 1 of 2)
Gene lists read by software from the paper's tables and supplementary files (Rummagene). Names were converted to human gene symbols, whatever the organism studied; row order is not kept.

Column: 41598_2021_3309_MOESM8_ESM.xlsx-IndirectInteraction_SvOV-Kinases_GeneSymbol; 41598_2021_Article_3309.nxml--Ranked_list_of_kinases_based_on_top_21_TFs_in_SvOV_network
Caption: TRN. Figure 3A only includes direct kinase-TF interactions, while Fig. 3B and Supplementary Table **S7**  Supplementary Table S7
Genes (15): ADCK1, BMX, BTK, CAMK2B, HIPK4, JAK1, JAK2, JAK3, LCK, MAP2K5, MAP3K13, MAPK11, MAPK14, MYO3A, VRK3

Column: 41598_2021_3309_MOESM8_ESM.xlsx-IndirectInteraction_SvOV-Substrate_GeneSymbol
Caption: TRN. Figure 3A only includes direct kinase-TF interactions, while Fig. 3B and Supplementary Table **S7**  Supplementary Table S7
Genes (132): ADAM15, AKR1A1, ARID3A, ARMC6, ASF1A, BAK1, BANF1, BCL2, BCL2L1, BLOC1S1, CAMK2G, CAMKK1, CASP3, CDKN1A, COPS6, CREB1, CSNK2A2, CSNK2B, DDX5, DNAJC5, DRAM1, DROSHA, E2F1, EGFR, EIF2AK2, ELK4, ESR1, GADD45A, GATA2, GPD1L, GSK3B, GTF3C3, HIF1A, HNF1A, HSF1, IFNAR1, IL2RB, ITGB2, KAT5, KCNH8, KLF4, KLF5, MAPK12, MAPK7, MAPKAPK2, MCM5, MDM2, MDM4, MEX3C, MTA1, MXD1, MXD3, NFKBIA, NFYB, NKX2-3, NPM1, NR3C1, OPTN, PDPK1, PECAM1, PGM1, PIR, PKMYT1, PLCG2, PLK1, POLK, POLR1A, POLR1D, POLR2F, PPP1R13L, PPP2CA, PRDX1, PRKAA1, PRKACB, PRKCA, PRKD2, PRNP, PTEN, PTK2, RAD51, RB1, RCHY1, RELA, RFX1, RNASEH2A, RNF19A, RPS6KA5, RUVBL2, S100A9, SIRT1, SLC6A4, SMAD3, SMAD4, SMAD9, SMARCA4, SMARCC2, SMYD2, SOCS3, SP100, SSBP3, STAT3, STAT5A, STAT5B, SUMO4, SYK, TAB1, TEAD1, TFAP2A, TFAP2C, TOX, TOX2, TP63, TRIM24, TTF2, TWIST1, TXN2, TXNIP, UBE2A, VAMP4, VDR, VHL, WT1, YWHAH, ZBTB16, ZBTB44, ZCCHC8, ZFP36, ZHX1, ZMYM3, ZNF223, ZNF24, ZNF426

Column: 41598_2021_3309_MOESM8_ESM.xlsx-IndirectInteraction_SvOV-TFs
Caption: TRN. Figure 3A only includes direct kinase-TF interactions, while Fig. 3B and Supplementary Table **S7**  Supplementary Table S7
Genes (15): EGR1, IRF9, MAX, NFIX, RCOR1, SMAD7, SOX12, SP110, STAT1, STAT2, TP53, ZBTB32, ZNF143, ZNF496, ZNF512B

Column: 41598_2021_3309_MOESM9_ESM.xlsx-SvOV_kinase_targetgenes_shcgs-knocked_down_kinase; 41598_2021_3309_MOESM9_ESM.xlsx-SvOV_kinase_TF_shcgs-knocked_down_kinase
Caption: least one of the 7 kinases (Fig. 4, Supplementary Fig. S1 and Supplementary Table **S8**)  Supplementary Table S8
Genes (7): JAK1, JAK2, JAK3, LCK, MAP2K5, MAPK14, VRK3

Column: 41598_2021_3309_MOESM3_ESM.xlsx-TRN_nr500_ni1000_GSE147507_SvOV-Unnamed_0
Caption: analysis are provided in “Methods”, and the reconstructed network is provided in Supplementary Table **S2**  Supplementary Table S2
Genes (434): ABCC1, ABCC9, ACAT2, ACCS, ACE2, ACSL5, ACSS2, ACTN2, ADAMTS13, ADAR, ADIPOR1, AGBL5, AGPAT5, AHSA1, AJUBA, AK2, AMIGO2, AMT, ANKFY1, ANKRA2, ANKRD1, ANO9, ANPEP, ANXA5, ANXA6, ANXA9, APBB3, APC2, APOE, APOL1, APOL2, APOL3, APOL6, ARF1, ARHGAP26, ARHGEF2, ARRDC4, ARSB, ASCC2, ATG16L2, ATP10D, ATP4A, ATP6V0A4, ATP6V0E1, ATXN10, B2M, B3GNT3, BAG3, BIRC7, BST2, BTF3L4, BTN3A2, BTN3A3, C1S, C20orf141, CACYBP, CADPS2, CALR, CAPN12, CAPNS1, CARD16, CASP1, CASP4, CCDC78, CCL17, CCL2, CCM2L, CCND1, CCNL2, CCR1, CD274, CD38, CD44, CD55, CD68, CD8A, CDCP1, CEACAM1, CETN2, CH25H, CIITA, CLDN4, CMPK2, CMTM4, COL16A1, COL17A1, COL4A3, COL4A4, CPNE7, CPXM1, CRELD2, CTIF, CTNNBL1, CTSC, CTSS, CXCL10, CXCL11, CYFIP2, CYP2J2, DBI, DCLK1, DDB2, DDX60, DDX60L, DERL2, DESI1, DHCR7, DHX58, DLK2, DLL1, DMD, DNAJA1, DNAJB11, DNAJB5, DTX3L, DUSP6, ECM1, EFNB2, EIF2AK2, EIF3L, ELOVL3, EPSTI1, ERAP2, ERP44, EWSR1, FAP, FARSA, FBXL2, FDFT1, FDPS, FIP1L1, GALNT11, GBP1, GBP3, GBP4, GBP5, GMPR2, GOLGA8B, GPRC5A, GSTO2, GTF2E2, GTPBP1, HAGHL, HCAR2, HCAR3, HELZ2, HERC5, HERC6, HIP1R, HM13, HMOX2, HNRNPAB, HSP90AB1, HSP90B1, HSPA1A, HSPA5, HSPA6, HSPA8, HSPH1, HYOU1, ICAM4, IDI1, IDO1, IFI16, IFI27, IFI44, IFI44L, IFI6, IFIH1, IFIT1, IFIT2, IFIT3, IFIT5, IFITM1, IFITM2, IFITM3, IFNB1, IFNL1, IFNL2, IFNL3, IL18R1, IL4I1, IL4R, IL7R, ISG15, ISG20, ISYNA1, KCP, KIAA1217, KIFC2, KLC3, KLHDC2, KLK10, KREMEN2, KRT14, KRT15, KRT17, KRT6A, LAMP3, LAP3, LETM2, LGALS3BP, LGALS9, LIPG, LMO2, LOXL4, LRRN3, LY6K, LYAR, LYPD5, MAL2, MAMDC4, MAMLD1, MANF, MAP4K4, MAPK13, MB, ME3, MED15, MFSD2A, MGME1, MGMT, MLEC, MLKL, MN1, MNAT1, MREG, MRPL18, MSMO1, MST1, MX1, MX2, MXRA8, MYD88, NACC2, NAMPT, NANOS1, NAPA, NEIL1, NKIRAS2, NLRC5, NMI, NOP10, NOXA1, NRBP2, NSDHL, NSFL1C, NT5E, NTF4, NTSR1, NUCB1, NUCB2, NUDC, NYNRIN, OAF, OAS2, OAS3, OASL, OGDH, OSMR, P4HB, PADI2, PAK3, PAPLN, PARP10, PARP12, PARP14, PARP9, PCSK4, PDCD1LG2, PDCD5, PDE5A, PDGFB, PDIA3, PDIA4, PDIA6, PDZD2, PFN1, PI3, PIK3IP1, PITPNC1, PKD1L2, PKM, PLA2G4E, PLAUR, PLEKHA4, PLOD1, PLOD3, PLXNA2, PLXNB1, PML, PNP, PNPT1, PPIB, PPID, PPM1K, PRKD2, PRRG4, PRX, PSMA3, PSMB2, PSME2, PSMF1, PYGO2, RAB39A, RAB40B, RAB7A, RAB8A, RAD52, RAET1L, RASGRP3, RASSF1, REEP2, RET, RFNG, RGS22, RHOU, RIGI, RNF141, RPL31, RPN1, RRBP1, RSAD2, RTP4, RUFY4, RYR2, S100A16, SACK1A, SAMD9, SAMD9L, SAMHD1, SAR1A, SBSN, SCN3A, SEC11C, SEC16B, SEC24D, SECTM1, SELPLG, SEMA3D, SERPINB8, SERPING1, SERPINH1, SFT2D3, SGK1, SH3BGRL3, SIK1, SIM2, SLC15A3, SLC1A3, SLC25A28, SLC25A3, SLC37A1, SLC5A10, SLC8A2, SLCO3A1, SNN, SNPH, SNRPA1, SNX3, SNX5, SOD1, SORT1, SPATS2L, SPR, SPRED3, SQLE, SRP14, SSTR2, ST3GAL2, ST7, STC1, STIM2, STIP1, STS, SULF2, SYNGAP1, SYTL1, SYVN1, TAC3, TCEA2, TCN2, TFPI2, TGM2, THEMIS2, TIGD2, TLR3, TM7SF3, TMEM107, TMEM109, TMEM132A, TNFRSF10D, TNFRSF1A, TNFRSF8, TNFSF10, TNFSF13B, TNFSF14, TOP1, TRAFD1, TRANK1, TRAPPC6A, TRIM14, TRIM21, TRIM22, TRIM25, TRIM38, TRIM5, TSPAN2, TSPYL2, TUBB4B, TUBG1, TXNDC11, TXNIP, UBA7, UBB, UBE2L3, UBE2L6, UBL3, USP18, WARS1, WBP2, WDR25, WDR5B, WEE1, XAF1, YIPF1, ZBP1, ZC3HAV1, ZDHHC7, ZFAND2A, ZMAT3, ZNF511, ZNF608, ZNFX1

Column: 41598_2021_3309_MOESM2_ESM.xlsx-SARS-CoV2_vs_Other_Viruses-Unnamed_0
Caption: the top 500 differentially expressed genes (false discovery rate (FDR) < 1.43E−3, Supplementary Table **S1**  Supplementary Table S1
Genes (459): ABCC1, ABCC9, ACAT2, ACCS, ACE2, ACSL5, ACSS2, ACTN2, ADAMTS13, ADAR, ADIPOR1, AGBL5, AGPAT5, AHSA1, AJUBA, AK2, AMIGO2, AMT, ANKFY1, ANKRA2, ANKRD1, ANO9, ANPEP, ANXA5, ANXA6, ANXA9, APBB3, APC2, APOE, APOL1, APOL2, APOL3, APOL6, ARF1, ARHGAP26, ARHGEF2, ARRDC4, ARSB, ASCC2, ATG16L2, ATP10D, ATP4A, ATP6V0A4, ATP6V0E1, ATXN10, B2M, B3GNT3, BAG3, BATF2, BIRC7, BST2, BTF3L4, BTN3A2, BTN3A3, C1S, C20orf141, CACYBP, CADPS2, CALR, CAPN12, CAPNS1, CARD16, CASP1, CASP4, CCDC78, CCL17, CCL2, CCM2L, CCND1, CCNL2, CCR1, CD274, CD38, CD44, CD55, CD68, CD8A, CDCP1, CEACAM1, CETN2, CH25H, CIITA, CLDN4, CMPK2, CMTM4, COL16A1, COL17A1, COL4A3, COL4A4, CPNE7, CPXM1, CRELD2, CREM, CTIF, CTNNBL1, CTSC, CTSS, CXCL10, CXCL11, CYFIP2, CYP2J2, DBI, DCLK1, DDB2, DDX60, DDX60L, DERL2, DESI1, DHCR7, DHX58, DLK2, DLL1, DMD, DNAJA1, DNAJB11, DNAJB5, DTX3L, DUSP6, ECM1, EFNB2, EGR4, EIF2AK2, EIF3L, ELOVL3, EPSTI1, ERAP2, ERP44, EWSR1, FAP, FARSA, FBXL2, FDFT1, FDPS, FIP1L1, FOXE1, GALNT11, GBP1, GBP3, GBP4, GBP5, GLI3, GMPR2, GOLGA8B, GPRC5A, GSTO2, GTF2E2, GTPBP1, HAGHL, HCAR2, HCAR3, HELZ2, HERC5, HERC6, HIP1R, HM13, HMOX2, HNRNPAB, HSF4, HSP90AB1, HSP90B1, HSPA1A, HSPA5, HSPA6, HSPA8, HSPH1, HYOU1, ICAM4, ID4, IDI1, IDO1, IFI16, IFI27, IFI44, IFI44L, IFI6, IFIH1, IFIT1, IFIT2, IFIT3, IFIT5, IFITM1, IFITM2, IFITM3, IFNB1, IFNL1, IFNL2, IFNL3, IL18R1, IL4I1, IL4R, IL7R, IRF9, ISG15, ISG20, ISYNA1, KCP, KIAA1217, KIFC2, KLC3, KLHDC2, KLK10, KREMEN2, KRT14, KRT15, KRT17, KRT6A, LAMP3, LAP3, LETM2, LGALS3BP, LGALS9, LIPG, LMO2, LOXL4, LRRN3, LY6K, LYAR, LYPD5, MAL2, MAMDC4, MAMLD1, MANF, MAP4K4, MAPK13, MB, ME3, MED15, MFSD2A, MGME1, MGMT, MITF, MLEC, MLKL, MLX, MN1, MNAT1, MREG, MRPL18, MSMO1, MST1, MX1, MX2, MXRA8, MYD88, NACC2, NAMPT, NANOS1, NAPA, NEIL1, NKIRAS2, NLRC5, NMI, NOP10, NOXA1, NRBP2, NSDHL, NSFL1C, NT5E, NTF4, NTSR1, NUCB1, NUCB2, NUDC, NYNRIN, OAF, OAS2, OAS3, OASL, OGDH, OSMR, P4HB, PADI2, PAK3, PAPLN, PARP10, PARP12, PARP14, PARP9, PCSK4, PDCD1LG2, PDCD5, PDE5A, PDGFB, PDIA3, PDIA4, PDIA6, PDZD2, PFN1, PI3, PIK3IP1, PITPNC1, PKD1L2, PKM, PLA2G4E, PLAUR, PLEKHA4, PLOD1, PLOD3, PLXNA2, PLXNB1, PML, PNP, PNPT1, PPIB, PPID, PPM1K, PRKD2, PRRG4, PRX, PSMA3, PSMB2, PSME2, PSMF1, PYGO2, RAB39A, RAB40B, RAB7A, RAB8A, RAD52, RAET1L, RASGRP3, RASSF1, RCOR1, RCOR2, REEP2, RET, RFNG, RGS22, RHOU, RIGI, RNF141, RPL31, RPN1, RRBP1, RSAD2, RTP4, RUFY4, RYR2, S100A16, SACK1A, SAMD9, SAMD9L, SAMHD1, SAR1A, SBSN, SCN3A, SEC11C, SEC16B, SEC24D, SECTM1, SELPLG, SEMA3D, SERPINB8, SERPING1, SERPINH1, SFT2D3, SGK1, SH3BGRL3, SIK1, SIM2, SLC15A3, SLC1A3, SLC25A28, SLC25A3, SLC37A1, SLC5A10, SLC8A2, SLCO3A1, SNN, SNPH, SNRPA1, SNX3, SNX5, SOD1, SORT1, SP100, SP110, SP140, SP140L, SP8, SPATS2L, SPR, SPRED3, SQLE, SRP14, SSTR2, ST3GAL2, ST7, STAT1, STAT2, STAT4, STC1, STIM2, STIP1, STS, SULF2, SYNGAP1, SYTL1, SYVN1, TAC3, TCEA2, TCN2, TFCP2L1, TFPI2, TGM2, THEMIS2, TIGD2, TLR3, TM7SF3, TMEM107, TMEM109, TMEM132A, TNFRSF10D, TNFRSF1A, TNFRSF8, TNFSF10, TNFSF13B, TNFSF14, TOP1, TRAFD1, TRANK1, TRAPPC6A, TRIM14, TRIM21, TRIM22, TRIM25, TRIM38, TRIM5, TSPAN2, TSPYL2, TUBB4B, TUBG1, TXNDC11, TXNIP, UBA7, UBB, UBE2L3, UBE2L6, UBL3, USP18, WARS1, WBP2, WDR25, WDR5B, WEE1, XAF1, YBX1, YIPF1, ZBP1, ZBTB32, ZC3HAV1, ZDHHC7, ZFAND2A, ZMAT3, ZNF16, ZNF511, ZNF608, ZNFX1, ZSCAN18

Column: 41598_2021_Article_3309.nxml--Transcription_factors
Caption: network34, and a query set containing the top TFs obtained from the SvOV TRN (**2**)  Top 15 kinases identified using foRWaRD for the top TFs in the SvOV networkKinaseMYO3AJAK3VRK3ADCK1JAK1MAP2K5BMXHIPK4JAK2MAP3K13LCKCAMK2BMAPK14BTKMAPK11
Genes (21): EGR1, EGR4, HDX, IRF2, IRF9, MAX, MLX, NFIX, RCOR1, RCOR2, SMAD7, SOX12, SP110, SP140L, STAT1, STAT2, TP53, ZBTB32, ZNF143, ZNF496, ZNF512B

Column: 41598_2021_3309_MOESM7_ESM.xlsx-Top21TFs_SvOV-Unnamed_0
Caption: SvOV TRN and the full ranked lists of kinases are provided in Supplementary Table **S6**  Supplementary Table S6
Genes (403): AAK1, ABL1, ABL2, ACVR1, ACVR1B, ACVR2A, ACVR2B, ACVRL1, ADCK1, ADCK5, AKT1, AKT2, AKT3, ALK, ALPK1, ALPK3, ARAF, ATM, AURKA, AURKB, AURKC, AXL, BLK, BMP2K, BMPR1A, BMPR1B, BMPR2, BMX, BRAF, BRD4, BRSK1, BRSK2, BTK, BUB1, BUB1B-PAK6, CAMK1, CAMK1D, CAMK1G, CAMK2A, CAMK2B, CAMK2D, CAMK2G, CAMK4, CAMKK1, CAMKK2, CAMKV, CASK, CDC42BPA, CDC7, CDK10, CDK11A, CDK12, CDK13, CDK14, CDK15, CDK16, CDK17, CDK18, CDK19, CDK2, CDK20, CDK3, CDK4, CDK5, CDK6, CDK7, CDK8, CDK9, CDKL2, CDKL3, CDKL5, CHEK1, CHEK2, CHUK, CILK1, CLASP1, CLK3, CLK4, CNKSR2, COLEC11, COQ8A, CSF1R, CSK, CSNK1A1, CSNK1A1L, CSNK1D, CSNK1E, CSNK1G1, CSNK1G2, CSNK1G3, CSNK2A2, DAPK1, DAPK2, DAPK3, DCLK1, DCLK2, DDR1, DDR2, DHDDS, DMPK, DSTYK, DYRK1A, DYRK1B, DYRK2, DYRK3, DYRK4, EEF2K, EGFR, EIF2AK1, EIF2AK2, EIF2AK3, EIF2AK4, EPHA1, EPHA2, EPHA3, EPHA4, EPHB1, EPHB2, EPHB3, EPHB4, ERBB2, ERBB4, ERN1, FASTK, FER, FES, FGFR1, FGFR2, FGFR3, FGFR4, FGR, FLT1, FLT3, FPGT-TNNI3K, FRK, FYN, GAK, GPI, GRK1, GRK2, GRK3, GRK4, GRK5, GRK6, GRK7, GSK3A, GSK3B, HASPIN, HCK, HIPK1, HIPK2, HIPK3, HIPK4, IGF1R, IKBKB, IKBKE, ILK, INSR, IRAK1, IRAK3, IRAK4, ITK, JAK1, JAK2, JAK3, KDR, KIT, KSR1, LATS1, LATS2, LCK, LIMK1, LIMK2, LMTK2, LONP1, LRRK1, LRRK2, LYN, MAP2K1, MAP2K2, MAP2K3, MAP2K4, MAP2K5, MAP2K6, MAP2K7, MAP3K1, MAP3K10, MAP3K11, MAP3K12, MAP3K13, MAP3K14, MAP3K19, MAP3K2, MAP3K20, MAP3K3, MAP3K4, MAP3K5, MAP3K6, MAP3K7, MAP3K8, MAP4K1, MAP4K2, MAP4K3, MAP4K4, MAP4K5, MAPK1, MAPK10, MAPK11, MAPK12, MAPK13, MAPK14, MAPK15, MAPK3, MAPK6, MAPK7, MAPK8, MAPK9, MAPKAPK2, MAPKAPK3, MAPKAPK5, MARK1, MARK2, MARK3, MAST2, MAST3, MASTL, MATK, MELK, MERTK, MINK1, MKNK1, MKNK2, MLKL, MOCOS, MOK, MST1R, MTOR, MYLK, MYLK2, MYLK3, MYO3A, NEK1, NEK10, NEK11, NEK2, NEK3, NEK4, NEK6, NEK7, NEK8, NEK9, NPRL2, NRBP1, NRBP2, NTRK1, NTRK2, NTRK3, NUAK1, NUAK2, OXSR1, PAK4, PBK, PDGFRA, PDGFRB, PDIK1L, PDK2, PDK3, PDK4, PDPK1, PHKG2, PIK3R4, PIM2, PIM3, PINK1, PKMYT1, PKN1, PKN2, PKN3, PLK1, PLK2, PLK3, PLK4, PNCK, PRKAA1, PRKAA2, PRKACB, PRKACG, PRKCA, PRKCB, PRKCD, PRKCE, PRKCG, PRKCH, PRKCI, PRKCQ, PRKCZ, PRKD1, PRKD2, PRKD3, PRKDC, PRKG1, PRKG2, PRKX, PRP4K, PTK2, PTK2B, PTK6, PXK, RET, RHBDF2, RIOK1, RIOK3, RIPK1, RIPK2, RIPK3, RNASE3, RNMT, ROCK1, ROCK2, RPS6KA1, RPS6KA2, RPS6KA3, RPS6KA4, RPS6KA5, RPS6KA6, RPS6KB1, RPS6KB2, RPS6KL1, SCYL1, SCYL2, SCYL3, SERPINA2, SGK1, SGK3, SIK2, SLK, SMG1, SNRK, SRC, SRMS, SRPK1, SRPK2, STK10, STK11, STK16, STK17A, STK24, STK25, STK31, STK32A, STK32B, STK33, STK36, STK38, STK38L, STK39, STK4, STK40, STYK1, SYK, TAF1, TAOK2, TBK1, TEK, TELO2, TESK1, TESK2, TGFBR1, TGFBR2, TLK1, TLK2, TNIK, TNK2, TP53RK, TRIB2, TRIB3, TRPM6, TRPM7, TSSK1B, TSSK2, TSSK3, TSSK4, TTBK1, TTBK2, TTK, TXK, TYK2, TYRO3, UHMK1, ULK1, ULK2, ULK3, ULK4, VRK1, VRK2, VRK3, WEE1, WNK1, WNK2, WNK3, WNK4, YES1, ZAP70

Column: 41598_2021_3309_MOESM4_ESM.xlsx-SvOV-Main_factor_SARS-Cov-2_vs_other_viruses_SvOV_i_e_RSV_IAV_IAVdNS1_HPIV3_Confounders_cell_type_i_e_NHBE_A549_Calu3_timepoint
Caption: 1% of the considered differentially expressed genes in the SvOV TRN (see Supplementary Table **S3**)  Supplementary Table S3
Genes (1163): ADNP, AFF1, AFF4, AHR, AHRR, ALX1, ALX3, ALX4, AP5Z1, AR, ARID1A, ARID1B, ARID2, ARID3A, ARID3B, ARID3C, ARID4A, ARID4B, ARID5A, ARID5B, ARNT, ARNT2, ARX, ASCL2, ATF1, ATF2, ATF3, ATF4, ATF5, ATF6, ATF7, ATOH7, ATOH8, BACH1, BACH2, BARX1, BARX2, BATF, BATF2, BATF3, BAZ2A, BAZ2B, BBX, BCL11A, BCL11B, BCL6, BHLHA15, BHLHE40, BHLHE41, BMAL1, BMAL2, BNC2, CAMTA1, CAMTA2, CARHSP1, CBFB, CDC5L, CDIP1, CDX2, CEBPA, CEBPB, CEBPD, CEBPG, CERS2, CERS3, CERS4, CERS5, CERS6, CIC, CLOCK, CREB1, CREB3, CREB3L1, CREB3L2, CREB3L3, CREB3L4, CREB5, CREBL2, CREBZF, CREM, CSDE1, CTCF, CUX2, DBP, DDIT3, DLX1, DLX2, DLX3, DLX4, DLX5, DMBX1, DMRT1, DMRTA1, DMRTA2, DMTF1, DNAJC1, DNAJC2, E2F1, E2F2, E2F3, E2F4, E2F5, E2F6, E2F7, E2F8, E4F1, EAF2, EBF1, EBF4, EGR1, EGR2, EGR3, EGR4, EHF, ELF1, ELF2, ELF3, ELF4, ELF5, ELK1, ELK3, ELK4, EN1, EN2, EOMES, ERF, ERG, ESR1, ESRRA, ESRRB, ESRRG, ETS1, ETS2, ETV1, ETV2, ETV3, ETV4, ETV5, ETV6, ETV7, FIZ1, FLI1, FOS, FOSB, FOSL1, FOSL2, FOXA1, FOXA2, FOXA3, FOXC1, FOXC2, FOXD2, FOXD3, FOXD4, FOXD4L1, FOXE1, FOXF2, FOXH1, FOXJ2, FOXJ3, FOXK1, FOXK2, FOXL1, FOXL2, FOXM1, FOXN1, FOXN2, FOXN3, FOXN4, FOXO1, FOXO3, FOXO4, FOXP1, FOXP2, FOXP3, FOXP4, FOXQ1, GABPA, GATA2, GATA3, GATA4, GATA5, GATA6, GATAD1, GBX2, GCM1, GLI1, GLI2, GLI3, GLI4, GLIS3, GMEB1, GMEB2, GRHL1, GRHL2, GRHL3, GSC, GTF2IRD1, GTF2IRD2, GTF2IRD2B, GTF3A, GZF1, HAND2, HBP1, HDX, HES1, HES2, HES4, HES6, HES7, HEY1, HEY2, HEYL, HHEX, HIC1, HIC2, HIF1A, HINFP, HIVEP1, HIVEP2, HIVEP3, HLF, HLX, HMBOX1, HMG20A, HMG20B, HMGA1, HMGA2, HMGB1, HMGB2, HMGB3, HMGXB3, HMGXB4, HMX1, HNF1A, HNF4A, HNF4G, HOPX, HOXA1, HOXA10, HOXA13, HOXA2, HOXA3, HOXA4, HOXA5, HOXA6, HOXA7, HOXB13, HOXB2, HOXB3, HOXB4, HOXB5, HOXB6, HOXB8, HOXB9, HOXC10, HOXC11, HOXC13, HOXC4, HOXC5, HOXC6, HOXC8, HOXC9, HOXD1, HOXD10, HOXD11, HOXD13, HOXD4, HOXD8, HOXD9, HSF1, HSF2, HSF4, ID1, ID2, ID3, ID4, IKZF2, IKZF3, IKZF4, IKZF5, IRF1, IRF2, IRF3, IRF4, IRF5, IRF6, IRF7, IRF8, IRF9, IRX1, IRX2, IRX3, IRX4, IRX5, ISL1, ISL2, JARID2, JDP2, JUN, JUNB, JUND, KAT7, KDM5A, KDM5B, KDM5C, KDM5D, KLF10, KLF11, KLF12, KLF15, KLF16, KLF2, KLF3, KLF4, KLF5, KLF6, KLF7, KLF8, KLF9, L3MBTL1, L3MBTL4, LBX2, LCOR, LCORL, LEF1, LHX2, LHX3, LHX4, LHX5, LHX6, LHX8, LHX9, LIN28B, LITAF, LMX1B, LYL1, MAF, MAFA, MAFB, MAFF, MAFG, MAFK, MAX, MAZ, MBD1, MBD2, MBD3, MBD4, MECOM, MECP2, MEF2A, MEF2C, MEF2D, MEIS1, MEIS2, MEIS3, MEOX2, MESP1, MGA, MIER3, MITF, MLX, MLXIP, MLXIPL, MNT, MNX1, MSC, MSX1, MSX2, MTA1, MTA2, MTA3, MTF1, MXD1, MXD3, MXD4, MXI1, MYB, MYBL1, MYBL2, MYC, MYCN, MYNN, MYRF, MYSM1, MZF1, NCOR1, NCOR2, NEUROG1, NFAT5, NFATC1, NFATC2, NFATC3, NFATC4, NFE2, NFE2L1, NFE2L2, NFE2L3, NFIA, NFIB, NFIC, NFIL3, NFIX, NFKB1, NFKB2, NFX1, NFXL1, NFYA, NFYB, NFYC, NHLH1, NHLH2, NKX2-1, NKX2-5, NKX2-8, NKX3-1, NKX3-2, NKX6-1, NPAS1, NPAS2, NR0B1, NR1D1, NR1D2, NR1H2, NR1H3, NR1H4, NR1I2, NR2C1, NR2C2, NR2F1, NR2F2, NR2F6, NR3C1, NR3C2, NR4A1, NR4A2, NR4A3, NR5A2, NR6A1, NRF1, NRL, ONECUT1, ONECUT2, ONECUT3, OSR1, OSR2, OTX1, OVOL1, OVOL2, PATZ1, PAX2, PAX6, PAX7, PAX8, PAX9, PBRM1, PBX1, PBX3, PBX4, PDX1, PEG3, PIAS1, PIAS2, PIAS3, PIAS4, PINX1, PITX1, PITX2, PKNOX1, PLAG1, PLAGL1, PLAGL2, PMS1, POU2F1, POU2F2, POU2F3, POU3F1, POU3F3, POU4F1, POU5F1B, PPARA, PPARD, PPARG, PRDM1, PRDM10, PRDM12, PRDM13, PRDM15, PRDM16, PRDM2, PRDM4, PRDM5, PRDM6, PRDM8, PREB, PROX1, PROX2, PRRX2, RARA, RARB, RARG, RBAK, RBPJ, RCOR1, RCOR2, RCOR3, REL, RELA, RELB, REPIN1, RERE, REST, RFX1, RFX2, RFX3, RFX5, RFX7, RNF138, RORA, RORB, RORC, RREB1, RUNX1, RUNX2, RUNX3, RXRA, SALL1, SALL2, SALL4, SATB1, SATB2, SETDB1, SETDB2, SHOX2, SIX1, SIX2, SIX3, SIX4, SIX5, SMAD1, SMAD2, SMAD3, SMAD4, SMAD5, SMAD6, SMAD7, SMAD9, SMARCC1, SMARCC2, SMARCE1, SNAI1, SNAI2, SNAI3, SNAPC4, SOX12, SOX13, SOX15, SOX17, SOX18, SOX2, SOX21, SOX30, SOX4, SOX6, SOX7, SOX8, SOX9, SP1, SP100, SP110, SP140, SP140L, SP2, SP3, SP4, SP5, SP6, SP8, SP9, SPDEF, SREBF1, SREBF2, SRF, SSRP1, STAT1, STAT2, STAT3, STAT4, STAT5A, STAT5B, STAT6, SUB1, TADA2B, TBX1, TBX15, TBX18, TBX19, TBX2, TBX20, TBX3, TBX4, TBX6, TCF12, TCF21, TCF3, TCF4, TCF7, TCF7L1, TCF7L2, TCFL5, TEAD1, TEAD2, TEAD3, TEAD4, TEF, TERF1, TERF2, TFAM, TFAP2A, TFAP2C, TFAP2E, TFAP4, TFCP2, TFCP2L1, TFDP1, TFDP2, TFE3, TFEB, TGIF1, TGIF2, THAP1, THAP10, THAP11, THAP2, THAP3, THAP4, THAP5, THAP6, THAP7, THAP8, THAP9, THRA, THRB, TLX1, TLX2, TLX3, TOX2, TOX3, TOX4, TP53, TP63, TP73, TRERF1, TRPS1, TSC22D1, TSC22D2, TSC22D3, TSC22D4, TSHZ1, TSHZ3, TTF1, TUB, TULP3, TULP4, TWIST1, TWIST2, UBP1, UBTF, USF1, USF2, VAX1, VAX2, VDR, VEZF1, VSX1, VTN, WIZ, WT1, XBP1, YBX1, YBX2, YY1, YY2, ZBED1, ZBED2, ZBED3, ZBED4, ZBTB1, ZBTB10, ZBTB11, ZBTB12, ZBTB14, ZBTB17, ZBTB18, ZBTB2, ZBTB20, ZBTB21, ZBTB24, ZBTB25, ZBTB26, ZBTB3, ZBTB32, ZBTB33, ZBTB34, ZBTB35, ZBTB37, ZBTB38, ZBTB4, ZBTB40, ZBTB41, ZBTB42, ZBTB43, ZBTB44, ZBTB45, ZBTB46, ZBTB47, ZBTB48, ZBTB49, ZBTB6, ZBTB7A, ZBTB7B, ZBTB7C, ZBTB8A, ZEB1, ZEB2, ZFAT, ZFHX2, ZFHX3, ZFHX4, ZFP1, ZFP14, ZFP2, ZFP28, ZFP3, ZFP30, ZFP37, ZFP41, ZFP42, ZFP62, ZFP64, ZFP69, ZFP69B, ZFP90, ZFP91, ZFPM1, ZFTA, ZFX, ZFY, ZGLP1, ZHX1, ZHX2, ZHX3, ZIC2, ZIC5, ZIK1, ZKSCAN1, ZKSCAN2, ZKSCAN3, ZKSCAN4, ZKSCAN5, ZKSCAN7, ZKSCAN8, ZMIZ1, ZMIZ2, ZNF101, ZNF107, ZNF114, ZNF12, ZNF121, ZNF124, ZNF132, ZNF133, ZNF134, ZNF135, ZNF136, ZNF138, ZNF14, ZNF140, ZNF141, ZNF142, ZNF143, ZNF146, ZNF148, ZNF155, ZNF157, ZNF16, ZNF160, ZNF165, ZNF169, ZNF17, ZNF174, ZNF175, ZNF18, ZNF180, ZNF181, ZNF182, ZNF184, ZNF189, ZNF19, ZNF195, ZNF197, ZNF200, ZNF202, ZNF205, ZNF208, ZNF211, ZNF212, ZNF213, ZNF214, ZNF215, ZNF217, ZNF219, ZNF22, ZNF221, ZNF222, ZNF226, ZNF227, ZNF23, ZNF230, ZNF232, ZNF233, ZNF235, ZNF236, ZNF239, ZNF24, ZNF248, ZNF25, ZNF250, ZNF251, ZNF254, ZNF256, ZNF257, ZNF26, ZNF260, ZNF263, ZNF264, ZNF266, ZNF267, ZNF268, ZNF274, ZNF275, ZNF276, ZNF28, ZNF280D, ZNF281, ZNF282, ZNF284, ZNF286A, ZNF287, ZNF292, ZNF296, ZNF3, ZNF30, ZNF300, ZNF302, ZNF317, ZNF319, ZNF32, ZNF320, ZNF322, ZNF324, ZNF324B, ZNF329, ZNF331, ZNF333, ZNF334, ZNF335, ZNF337, ZNF33A, ZNF33B, ZNF34, ZNF341, ZNF343, ZNF345, ZNF347, ZNF35, ZNF354A, ZNF354B, ZNF354C, ZNF358, ZNF362, ZNF367, ZNF37A, ZNF382, ZNF383, ZNF384, ZNF391, ZNF394, ZNF396, ZNF397, ZNF398, ZNF404, ZNF407, ZNF408, ZNF41, ZNF410, ZNF415, ZNF416, ZNF417, ZNF418, ZNF419, ZNF420, ZNF425, ZNF426, ZNF429, ZNF431, ZNF433, ZNF436, ZNF439, ZNF44, ZNF440, ZNF441, ZNF442, ZNF443, ZNF444, ZNF445, ZNF446, ZNF449, ZNF45, ZNF451, ZNF454, ZNF460, ZNF461, ZNF467, ZNF468, ZNF469, ZNF470, ZNF471, ZNF473, ZNF48, ZNF480, ZNF483, ZNF484, ZNF485, ZNF490, ZNF491, ZNF492, ZNF493, ZNF496, ZNF497, ZNF500, ZNF501, ZNF502, ZNF506, ZNF507, ZNF510, ZNF512, ZNF512B, ZNF513, ZNF514, ZNF516, ZNF517, ZNF519, ZNF524, ZNF525, ZNF526, ZNF527, ZNF528, ZNF529, ZNF530, ZNF532, ZNF534, ZNF543, ZNF544, ZNF546, ZNF547, ZNF548, ZNF549, ZNF550, ZNF551, ZNF552, ZNF554, ZNF555, ZNF556, ZNF557, ZNF558, ZNF559, ZNF560, ZNF561, ZNF562, ZNF563, ZNF564, ZNF565, ZNF566, ZNF567, ZNF568, ZNF569, ZNF57, ZNF570, ZNF571, ZNF572, ZNF573, ZNF574, ZNF575, ZNF576, ZNF577, ZNF579, ZNF580, ZNF581, ZNF582, ZNF583, ZNF584, ZNF585A, ZNF585B, ZNF586, ZNF587, ZNF589, ZNF594, ZNF596, ZNF597, ZNF599, ZNF600, ZNF605, ZNF606, ZNF607, ZNF610, ZNF611, ZNF613, ZNF614, ZNF615, ZNF616, ZNF619, ZNF620, ZNF621, ZNF623, ZNF624, ZNF626, ZNF627, ZNF628, ZNF629, ZNF630, ZNF639, ZNF641, ZNF644, ZNF646, ZNF649, ZNF652, ZNF653, ZNF655, ZNF662, ZNF664, ZNF665, ZNF667, ZNF668, ZNF669, ZNF671, ZNF672, ZNF674, ZNF675, ZNF677, ZNF678, ZNF680, ZNF681, ZNF682, ZNF684, ZNF687, ZNF688, ZNF689, ZNF69, ZNF691, ZNF692, ZNF695, ZNF696, ZNF697, ZNF699, ZNF7, ZNF70, ZNF700, ZNF701, ZNF707, ZNF708, ZNF709, ZNF71, ZNF710, ZNF711, ZNF713, ZNF714, ZNF717, ZNF721, ZNF726, ZNF736, ZNF74, ZNF740, ZNF746, ZNF749, ZNF75A, ZNF75D, ZNF76, ZNF763, ZNF764, ZNF765, ZNF766, ZNF768, ZNF77, ZNF770, ZNF771, ZNF772, ZNF773, ZNF774, ZNF775, ZNF776, ZNF777, ZNF778, ZNF780A, ZNF780B, ZNF782, ZNF783, ZNF784, ZNF785, ZNF786, ZNF787, ZNF789, ZNF79, ZNF790, ZNF791, ZNF792, ZNF793, ZNF799, ZNF800, ZNF805, ZNF808, ZNF81, ZNF813, ZNF814, ZNF816, ZNF821, ZNF823, ZNF827, ZNF829, ZNF83, ZNF836, ZNF837, ZNF84, ZNF841, ZNF844, ZNF845, ZNF846, ZNF860, ZNF879, ZNF880, ZNF90, ZNF91, ZNF92, ZNF93, ZSCAN12, ZSCAN16, ZSCAN18, ZSCAN2, ZSCAN20, ZSCAN21, ZSCAN22, ZSCAN23, ZSCAN25, ZSCAN29, ZSCAN30, ZSCAN31, ZSCAN32, ZSCAN5A, ZSCAN9, ZXDA, ZXDB, ZXDC
